Paper: PMC12330160 (part 8 of 10)
Source: Rummagene, which extracts columns of genes from supplementary tables. Genes are given as human symbols even where the study used another organism, and not in the table's order.

Column: 12967_2025_6908_MOESM3_ESM.xlsx-DEGs_PRAD-Unnamed_10
Genes (788): ZIC2, NT5C1A, CST1, SPZ1, OR10K1, GSTP1, KCNE5, HTR1E, SHD, FEZF2, OR51S1, SEPTIN12, FAM110C, BSPH1, RPRML, ASPA, HS3ST5, TEDDM1, BRSK2, SLC34A2, HOXB7, CA6, NOTUM, PRSS1, PLA2G3, HOXB5, SFRP5, ROS1, KLHL4, AFP, ZNF716, PYY, FCGBP, SNTN, GRIN3B, TBR1, DNAH8, CCDC78, SPINK1, GMNC, ABCG2, CACNA1I, ELSPBP1, MSGN1, NPFFR2, HPN, MYH6, GJA3, TRPM3, FOLR1, WFDC13, MS4A15, B3GNT6, HOXC12, RAD21L1, GPRC6A, LCE1C, WFDC10A, OPRPN, CHRNA4, SMIM21, PAX1, FEZF1, TDRD1, COL10A1, LYVE1, TRIM9, SLC6A19, CRYBG2, G6PC1, QPRT, ANGPTL3, EPCIP, KCNJ16, OR51A4, UNC5A, G0S2, NECAB2, ZNF560, DEFB132, ANKRD30BL, DEFB110, RASAL1, KNG1, OR2H1, OTP, CFAP77, PLAAT1, ADAMTS18, C1QTNF9B, LCN1, KCNG3, CCL18, CRABP2, HS3ST6, OR7A5, ETV4, PLAAT5, ACKR4, NXPH2, SPINT3, RASL11B, KBTBD13, WFDC9, KCP, ADRB3, SULT1C3, PTGS1, NAA11, PDE6H, EFNA2, ATP6V1G3, KCNJ13, GPR15LG, FNDC10, BIRC7, HSD17B13, PIK3C2G, CYP4F8, PDE1C, CAMP, PLA2G1B, CACNA1F, HOXB4, TRPC5, POU4F1, ST6GALNAC6, OR2A4, POU3F3, ABHD14A-ACY1, ATP2B3, MUC21, EVA1A, GPR52, ACTC1, OLIG1, PHGR1, HMX1, UNC5B, GHRHR, KCNH5, OR2T4, AKR1C4, WDR97, REG3G, HORMAD2, DEFA5, OR52R1, OR51C1, ADGRG4, COMP, TMEM252, UCN, RPE65, DUSP2, LGALS7, DUOX1, CERS1, PENK, SLC2A9, SAPCD1, SEPTIN5, CPT1B, RNASE13, MAGEA8, DEFB134, TBX4, TNN, HJURP, CLDN2, KRT27, FOXD1, PRAME, OR51G1, TTC29, CA2, SCO2, ERVH48-1, CRYGD, WIF1, LVRN, STAC, AMACR, CENPVL3, AKR1B1, PRR35, SCGB3A1, DLL3, ANO1, RNASE9, DEFB127, CRABP1, EDDM3A, MOV10L1, SACK1C, CIBAR2, SPINT4, HOXB9, PLPPR5, SPRR3, C11orf87, SERPINA6, C2CD4C, HABP2, SBSPON, WFDC2, UPK2, EMX1, DLX2, DEFB112, MAGEA4, OR10G2, KCNK10, LGR6, CER1, POTEB3, SSTR1, NLRP12, ETV1, HBQ1, IL36RN, DNAAF6, WFDC8, NLRP10, IL33R, AMBN, TCEAL6, FOXN4, NUTM2F, HOXB6, KRT9, GPX2, TUBA3C, CST2, DMRT2, NXPE4, PTGES, SLC17A4, PATE2, MMP26, MGAT4D, HELT, SCN1A, TRH, CDC20B, ZMYND10, SERPINB5, OPTC, ARC, DNAAF3, SPINK2, PIP, LRCOL1, FAM163B, TMEM238L, OTX1, SNTG1, SUPT4H1, PATE1, AQP2, LCN15, SLC22A9, NKX6-1, OVCH2, CAMKV, RNF113B, CFAP65, LECT2, TRIM67, FAM167A, TMEM114, TMEM171, DEFB129, CCDC198, SPATC1, MUC6, FBP2, ATP6V0A4, KCNJ1, MATN4, NLRP13, ADTRP, ATP6V0D2, AMHR2, TUBA4B, APOH, DCHS2, ADRA1B, FOXB2, TGM5, KCNF1, VGF, CDX4, CDHR4, EGR4, CIMIP1, KCNG4, CHEK1, HMGCLL1, DMBX1, PCP4L1, SHISA8, CAPSL, CLPSL1, LRIT1, ZP1, CRTAC1, SST, OR51L1, FAM216B, ADAM2, MATK, HOXC4, HAVCR1, LCT, LRRTM3, OR51F2, PPP3R2, MYH16, DUOXA2, CLU, KLHL14, LMO3, PANX3, THRSP, SERPINA11, FANCD2OS, CPZ, GSTA3, GJB5, FLG2, FUT3, SLC18A2, SLC12A5, FOXB1, BAIAP2L2, OR51G2, OR6F1, CHIT1, PBOV1, PRDM12, H3C13, RTP1, P2RX6, GPD1, ULBP1, RHEX, ALB, IL38, GRPR, HRK, PCDHA9, SH2D1B, KRT16, LGALS7B, ATP13A4, GATA4, PGA5, ASTL, SPMIP5, SLC28A3, KLK14, HHLA1, AOC1, SFTPC, CLCNKB, DEFB131A, S100A7A, SLC1A6, FOXL2, ZIC5, CCDC83, DEFB126, KCNA4, MYH13, GLYATL1B, SLITRK1, CRYGN, H4C3, GRXCR1, CIDEC, DNAH5, GALNT9, TRIM74, PCDHA8, HCAR2, ACE2, TSPAN19, TSBP1, OR5AU1, CLDN19, SYT8, PTGS2, ACSL6, BARX1, NKX2-3, H4C2, MAGEB4, LPL, POU3F1, OR51A7, SNAP25, RAG2, ACSM1, HOXC6, EDDM3B, CARTPT, APOC1, MGAT4C, HCAR3, CCL25, GDPD2, NEIL3, FADS6, GSTM1, IAPP, ATOH7, EPPIN, EMX2, PLCZ1, NETO2, ZBBX, EPGN, COL2A1, PNMT, AKAP14, SLC22A10, DEFA6, SLCO4C1, LINGO2, PTPRR, HOXD3, MIOX, UPK1B, PATE4, KRTAP5-1, FCRLB, TWIST1, SLC16A12, TAC3, NDRG4, SYT10, SFTPB, CHP2, GARIN1B, KLK15, JPH4, SMIM45, KRT20, TAS2R38, DMBT1, SPON2, LY6D, GLIS3, PNPLA1, IVL, ONECUT2, AQP5, ADGB, CPN1, F2RL2, KCTD4, CES5A, RGS7, KCNJ5, KRT75, KRT13, SCGB1D4, KRT24, CLC, SIAH3, ABCC12, COLEC10, S100A14, GALR3, DEFB125, VIL1, RIPPLY1, BCAN, C20orf202, PON3, TFAP2B, SLC17A1, HCN4, KRT222, APOA2, CCDC27, ANKRD30A, UGT2B4, SLC13A2, PAX2, PAQR6, EPHB1, WNT7A, AGXT2, DIO1, GYS2, REN, CDO1, SPINK14, SOX3, FGL1, C2orf72, IL20, ADGRD2, NETO1, ITLN1, GCNT4, GLP1R, CGA, TFF3, FRMD3, MCF2, PPEF2, CLEC18B, SFTPA2, TTR, GRIN3A, SCGB2A2, ARSF, PADI3, CRYBA4, TPPP2, IL1A, OR52I1, CA5A, FAM163A, SCRT1, POTEC, SLC24A2, NR2E1, APOF, KIR2DL3, SLC9A4, ARL14, TBX10, KIRREL3, TLCD3B, KCNS1, MFSD2A, DUOX2, MAGEB17, FOXI1, GBX2, IL19, TMEM196, CPB2, LENEP, MAGEB3, IGSF1, CLCA4, A1CF, TMEM213, CYP4B1, SEMG2, OR51E2, ABCG4, CTRB2, FRMD7, GUCA2A, GNG13, BTN1A1, UGT2B7, SLPI, CRISP1, MUC15, OR2B6, CYP1A2, OPCML, LRRC71, ANKRD30B, PLA2G4A, SLC6A2, GSTM3, TMIE, SLC46A2, TMEM74B, TPTE2, HNF1A, AKAP19, ANGPT1, SLC39A2, CXCR2, KY, KLB, SLC22A31, ADAM29, IRS4, CIMAP1D, PDIA2, HSPA6, FGB, CA14, HOXC13, CYP19A1, ZIC3, EVX2, MGAM, HOXC9, TRIML1, CHAT, SLCO1B3-SLCO1B7, OR51F1, COXFA4L3, KCNJ15, FUT6, PALM3, MAT1A, SP6, SLC6A3, DCC, LRRC3B, MYBPC3, TH, SMR3B, CACNA1D, SLITRK3, UGT3A1, CIB3, TMEM253, ATP4B, KISS1R, NKX6-3, SERPINA5, STAC2, AHSG, IPO4, CDH16, NEFM, GAS2L2, PRDM16, NXPH1, C1QL1, OR1I1, TNMD, AZU1, TUBB4A, TRPM5, SCN11A, OR4Q3, TMEM212, BBOX1, ERG, GLRA3, FABP5, CYP4F22, OR5B2, APOBEC4, VWA5B2, FOXQ1, CBLN4, KRT73, GNAO1, PNLIP, DKK4, CAPN6, AOX1, GATA3, DDX4, KRTAP13-2, RHCG, SIM1, UTS2B, ITGAD, SLCO6A1, PROC, RASL10B, H2AC21, HOXD4, H4C5, GC, ATP10B, GPR149, FSHB, TMPRSS11A, CDH8, CCER2, H1-4, SEMG1, OR51T1, GJB4, F12, NWD2, AMH, ROPN1L, SLIT1, DUOXA1, INSYN2B, SCGB1A1, CST4, HPCAL4, VAX1, KRT4, LCN9, EPHA10, HAO1, HBD, LIPG, ANKRD66, C1QL4, BMP5, GGTLC2, SCARA5, TG, TEX13D, CRNN, WNT9B, CST6, LCN8, DLX1, OR52I2, CAPZA3, KRT2, HOXB8, EPHA8, DYTN, AK5, CD5L, SUCNR1, ADCY8, ATP8A2, ZSCAN4, GPX6, SLC26A3, LMX1B, USH1G, MRO, SULT2A1, MEI4, CHRM2, CLCA2, SMIM28, CYSLTR2, SMIM23, IGFBP1, SPOUT1, BRINP2, OR13G1, TM4SF20, ANXA13, SIM2, CFAP107, ARMC3, TRPC7, CLEC18A, FOXI2, C19orf81, WDR38, TERT, C8B, MSLN, MUCL1, SLC45A2, CCNI2, CCDC194, PATE3, PHYHIPL, GDF10, RTL4, CLPSL2, PTX4, DPP6, PKD1L2, KRT72, IGSF23, ZNF98, PAQR8, PAX8, TSHR, DSG4, SPINK13, ARHGDIG, CHIA, SACK1A, PAEP, GPR78, SRARP, CPNE6, DCAF12L1, APOBEC3C, NKAIN1, TNFSF11, TMEM132C, TEKT1, CCDC175, OLFM4, LHX1, ATP1A4

Column: 12967_2025_6908_MOESM3_ESM.xlsx-DEGs_STAD-Unnamed_10
Genes (1464): GRIK3, ANKRD63, SMLR1, ADAD2, CENPF, LIN28B, TUBAL3, PPY, CLDN2, POU6F2, CYSRT1, EN1, LHFPL3, CIDEA, KRT77, CHST4, TNFSF11, TDRD12, KRT23, ZNF750, SV2C, AQP2, SCGB2A1, ALPI, GPX3, HOXA13, WFDC12, GLRA2, COX7B2, HOXC10, BTNL2, ACY3, MAGEB6, UPK1A, COL22A1, ERBB2, SMIM36, GTSE1, MAPK4, NNAT, R3HDML, CARTPT, FOXI2, TPM2, MAGEA2, INAFM2, XKR7, ACTL8, C1QTNF8, TDRD1, GSG1L, CA1, RHOXF2, CCL3L3, IGSF11, SPACA7, PRR27, PRR20G, NRSN1, CTNNA3, STOML3, KLK12, TGM1, SLC2A5, CBX2, EVX1, RHCG, DEFB131A, GPR12, ABCG2, CHP2, CLEC3B, S100G, PAX9, ATAD2, RAET1E, TUBB3, RNF17, CYP4F8, HPDL, AHSG, C2CD4A, ZNF185, PLN, PITX1, NLRP5, NPPC, SLC39A2, ADRB2, KPRP, CEMIP, CYP11A1, TRIP13, EMILIN3, BRDT, DLX6, NECAB1, PCSK2, COX6B2, TRIM71, DAB1, SH3GL2, LGALS9B, KCNE2, OR2I1, GALR1, SAA2, SPP1, PRR5-ARHGAP8, IQCM, UNC45B, C8orf88, DAPL1, CT45A1, OLFM3, KLHL35, C11orf86, SHISAL2B, GPRC6A, ANKRD35, STMN4, ADAMTS20, PRAME, CYP27B1, MYH4, TAC1, ZIC5, MGAM, AKAP4, AMELX, EVPLL, RFPL2, FBXL22, ATP1B2, F11, FOXH1, GHRL, GNAO1, FGFBP1, DUOXA1, RNF225, LY6H, BCHE, SYNM, KRT1, FNDC7, CHRDL1, TERT, LBP, COCH, LYLDT1, UBE2QL1, CLPSL1, SPANXB1, SFTPB, PRIMA1, RERGL, OR9A4, KRT73, ABCG8, PDILT, C14orf39, CNN1, FABP2, MTTP, WNT2, IGDCC3, HSPB8, MS4A18, C1QTNF6, EVA1A, GBA3, BEST4, CXCL11, LRFN4, EPGN, FAM237B, ALB, HMGA2, CALHM3, UGT2A1, TSPEAR, KRT4, RTL1, SLC6A4, GBP6, KIF26B, MIEN1, RXRG, SLC13A2, MAGEA12, PLEKHG4, AADAC, ALDH3A1, SAA4, SULT1A2, CT55, DSPP, KRTAP1-5, TFAP2B, HOXA4, GRIN2D, APOBEC2, ARHGEF25, RBP4, KRTAP4-1, PLA2G2C, CDKN2A, ANGPTL3, OR10W1, BMP8A, PDZD4, SLC6A19, NXPH4, PLA2G2F, ACTN2, ANLN, KCNMB1, WFDC5, CLEC2L, OLR1, C17orf78, APOC1, PRSS33, KRT5, TP63, SP8, NRG2, ACOD1, TMEM151B, ZBTB16, MME, ELOVL4, DNMT3B, CBLIF, ELAVL3, HTR2C, DEFA5, COL10A1, MT1M, MEPE, MAT1A, KRT79, ARPP21, GJB2, KIAA0408, MAGEA3, TFF1, CHODL, ATP4A, ASGR2, MS4A3, GCNT4, GLYATL3, NT5DC4, CST2, GSTA2, HSPB3, TRIML2, CYP19A1, FABP12, SLC6A7, CCKAR, PIWIL1, CYP4B1, RPRM, SLC7A9, TKTL1, AKR1C1, GNGT1, CGB8, NCCRP1, ERVV-2, GAST, NTMT2, DSC3, PIRT, SLC22A31, SLC51B, GRM8, SPHKAP, ADAMTS18, NAALADL1, VTN, PTCHD1, STRA6, SLC15A1, CAMKV, IDO1, KRT7, LMO1, PAX3, OTX1, UBE2C, PTH2R, CCDC150, CSF2, AQP10, RBPMS2, SMIM38, VSIG2, A2ML1, CYP2C18, SCGB2A2, CNFN, FKBP10, RUMY2, ALDH3B2, HOXA10, SLC10A6, CST4, THBS2, ETNPPL, SYNPO2L, FLG2, STRIP2, MAGEA6, MAGEA11, INSYN1, CYLC1, LRRC10B, SLC46A2, FRMPD4, GFRA4, KRT2, SLC17A9, PLAAT2, PPBP, ASCL1, SLC30A10, SLC28A1, SPAG17, GNG7, VGLL1, MORN5, PTH1R, TAC3, CTXN2, ADAM18, SEPTIN14, TNNC1, SSX1, TCEAL6, HAVCR1, IL36B, CDC6, COL1A1, ZNF729, KRT81, UGT2B4, FOXN1, TPX2, UTS2, NPAS4, SMIM5, FLG, CT83, MAB21L1, NOTUM, CORO6, PPP4R3C, ADRB3, PKP1, ATCAY, TTC9, AQP4, PSCA, ZNF469, PLAU, FAM181B, SORCS1, LRP1B, KCNA1, CDH19, ASAH2, SLC13A5, LYZL2, LAMC2, GNG8, HOXD13, CA6, IGFL1, ALDOB, MMP27, CD36, DLEU7, COL4A6, PLPPR5, FAM9B, PLA2G4D, SLC22A11, MUCL1, HTN1, MUC15, LIN28A, IFNL3, APOH, CCL26, VSIG10L, CERS3, NPTX1, HDC, FGF19, FAM170A, TBX10, SCUBE1, TRIM74, TAFA4, ETV4, KIF23, CFHR5, TMEM271, COL11A1, LRRTM1, B4GALNT2, MS4A8, LIF, LGALS7, VAX1, SERPINB4, TNFRSF13B, F2, SERPINA6, TMPRSS11E, SEPTIN5, ASPDH, KRT3, LCN1, APOC3, LRRC3B, EME1, CYP3A4, TROAP, KRT6C, NOS1, HOXB9, PCDHA12, DLX4, OR56A3, EPHA7, CLCA4, ANGPTL5, OR1J4, KCNK16, TEX13C, ECM1, ANKRD33, GPR78, NKX6-2, DNAH2, SBSN, SCNN1G, CSAG3, FAM180B, CD207, BTG2, FABP1, CCN6, TRIB3, FADS6, TMEM79, NPFFR1, CTAG2, CSTB, COL26A1, DHDH, LRRC4, TREM2, PLSCR5, AKR1B10, KRT13, MATN3, STIL, CYP2W1, GFRA2, PON1, MELTF, CALCA, H1-6, ITLN2, MMP13, TRIM50, CST11, IGLL5, AZU1, CIMAP2, EPHA6, DLL3, FOXS1, MYOZ2, ZNF679, GRB7, C1QTNF4, ZNF365, MAGEC1, PIWIL3, UNC5D, BTNL3, BPIFA2, IGFL3, PLA2G7, COX7A1, MYOC, MYBL2, RGS21, ANXA8, GDF15, ERVW-1, C16orf89, APOE, PMP2, BAAT, LY6G6C, GRIA2, VGF, TMEM207, LCE1E, CRYAB, FAM25A, CACNG8, CILP2, PCSK9, HOXD12, SULT2A1, ALOX15B, MAGEA1, SH3GL3, SLITRK3, SLC2A4, SIGLEC11, GPM6A, IL36RN, SLC6A11, CNTNAP2, CASQ2, CPO, SLC51A, STK31, TMEM132C, GARIN1B, HPGD, BMPER, KCNB1, ADAMTS2, AMH, PI16, HOXD10, LCN10, ATP12A, IFNL2, OR1Q1, GPAT3, GRP, XPNPEP2, RNF182, DDX53, OR5M1, NRCAM, IGFBP1, MEP1A, SPINK7, PCDH11Y, KCNK7, ATP2B3, PSD, MAMDC2, LHX9, KRT76, CLDN17, SPMIP8, PCARE, KCNJ15, CDCA2, DDX4, TMEM40, CFD, PRSS27, FAT3, MT1B, GABRA5, POTEH, NAT8, KNG1, PRPH, SOX10, TGM3, NEK2, ATP11A, ATP13A5, LRRC15, CCDC175, TMEM100, SPDYC, FXYD1, SLC2A7, ANKRD30A, FUT9, CWH43, KLF15, WDR72, FOSB, OR4E2, M1AP, KCNS1, EPHB2, SLC26A7, RIPPLY1, ARC, RNFT2, FAT2, ADHFE1, LGALS7B, RBP2, PCP4L1, PROX1, SEMG1, SOX15, FGF3, PRSS21, LHX2, PRSS58, INHA, VWC2, IL24, USH1G, PRAMEF12, PCOLCE2, ARSF, KLF8, ABI3BP, CRCT1, SGCG, ZNF560, MKI67, CCL7, ELF5, DSG3, ADAMTS14, APELA, MUC22, ENDOU, CCNE1, ACSM2B, GABRA3, METTL24, NACAD, VN1R5, IGF2BP1, SERPINB13, PABPC1L, TAGLN3, ESM1, PAX2, ADH4, NDST4, PLA2G2A, ADH1B, SERPINA10, ZIC1, NT5C1A, CPXM1, EMP1, GSTA1, RTP1, NEFL, UGT2B17, LRP2, TMEM252, ASB4, CAMK2A, ANKRD31, COL11A2, SNX31, CATSPERB, COL1A2, CLDN6, FOXJ1, FIBCD1, SGCA, DEFA6, RDH12, ANGPT2, P4HA3, PRRT4, LORICRIN, MRGPRF, CYP4F2, BARX1, SLC52A1, IGF2BP3, PRAP1, DCSTAMP, VIT, GRPR, BNIPL, ENPP3, SOHLH1, OTOG, S100A2, FFAR1, TMEM35A, PHOX2B, PAGE5, KCNA5, PGA3, IL13RA2, KLK4, TCEAL2, HHIPL2, REG3G, DUSP21, LHFPL7, DUOX1, IGF2, OR5T2, DCAF12L1, SPANXN3, GSDMC, GKN1, TCF23, CDC20B, NEXMIF, ATP1A2, APOB, ALOX12, CEL, HLF, PADI1, LCN6, MCM10, REEP2, NKAPL, HPSE2, SERPINB12, CST1, G6PC1, UGT2B15, NRXN1, LIX1, LRRC52, C1QTNF7, GAD1, TESMIN, GPR158, HOXA9, NIPAL4, KIF14, BHMT2, APLN, GPM6B, COL3A1, CHI3L1, DNAJB5, MLNR, AMER2, OR2M3, FSIP2, MRGPRX2, SIX1, TRIM72, CSAG2, CA7, OLFM4, TNFRSF11B, FXYD6, ZNF695, SLC5A4, KRT40, SPRR1A, NXPH1, KRT32, CATSPERQ, PPP1R1A, TTC29, MUC21, SLCO1B1, PAGE1, HAND2, SMYD1, SAA1, ACAN, TENT5B, DCAF8L1, FAM107A, DUSP26, CREB3L3, ENHO, AIF1L, NFE2L3, MAGEA9B, SLC26A3, PGM5, LGI4, MYOM3, TAS2R38, TMPRSS5, NDRG4, JCHAIN, DNASE1L3, RECQL4, NLRP6, DSG1, BLACAT1, C5orf46, FETUB, TRIM40, PLIN4, ADAMTS12, BIRC7, SPINK2, TMEM82, LGI1, KCNJ16, OBP2A, AFP, HSPB2, PAGE2B, CAPNS2, SYNGR4, XKR4, TSGA13, TTC36, MMD2, UHRF1, S100A8, WFDC10A, KCNG3, PDZRN4, OTOP2, NPSR1, GLYAT, WDR62, FGB, NEFM, SIX3, CADM3, USP2, PSAPL1, SPATA4, ANGPTL1, GUCA2B, RAET1G, FGL1, SEMG2, SCNN1B, SAGE1, CKMT2, ANXA8L1, EPYC, HSD3B1, BSND, TGM4, HTR1E, NEB, CALY, ECRG4, ADRA1D, ASB5, AKR1C2, CREG2, RPTN, SLC23A1, TAS2R60, EDN2, ACE2, SDR9C7, PPP1R1B, GDPD2, DCAF4L2, MMP1, SEC14L4, CXCR2, CHAD, CLSPN, VCX3A, TMPRSS11D, GRIK5, TINCR, SLC5A5, PPP1R14A, MAGEA2B, FRMD1, NCR2, CLCA2, LY6D, IP6K3, HBA1, SOSTDC1, MAGEB2, DYNAP, PASD1, SYT10, CHIT1, CACNA1E, BBOX1, CRISP3, ZNF280A, SLC25A34, MYH11, GIMD1, CPN1, TSLP, TMEM236, UGT1A7, MZB1, LYVE1, XIRP1, CPB1, ACBD7, FGFR4, ALPG, CACNG7, VWA5B1, BMP5, CASTOR1, MEX3A, ZNF479, CRTAC1, PRSS51, AMTN, GPR15LG, RAET1L, GPR15, MAGEA8, CHST13, SOX14, ATP2B2, NGB, MSLN, CXCL6, PLAC1, MAGEC2, CLEC5A, ITIH1, RSPO4, LYPD3, HOXC6, SOX4, TGIF2LX, PPP1R3C, KCTD8, ASPA, PENK, ABCG4, DMP1, VSTM2A, IL1RN, LRAT, TGM5, DERL3, SYNDIG1L, CKB, SUN3, LYPD8, USP26, SCEL, GJB7, HOXA11, CTCFL, SOX21, ENPP7, ELFN2, SDS, NPY, LCT, EFS, SLC60A1, NKX6-1, IVL, TNFRSF17, SHOX2, RNASE7, PAH, ERICH4, RUMY3, EDN3, SLURP2, ADAM12, KRTAP21-3, GRIK2, KHK, STPG4, BTBD16, EN2, MMP8, MAGEA4, OTOP3, BAMBI, PM20D1, PKD2L1, SFRP4, CXCL5, PNOC, KRTAP2-3, KIF18B, ARMC3, RBFOX3, CLCNKA, SLC5A1, GABRD, GABRA1, F13B, KRT6A, SPRR3, OR8B12, ABTB3, H3C12, SALL4, OBP2B, SHBG, NCAM1, PTGDR2, ADGRG4, GDPD5, KCNJ13, ASIC5, SPRR2D, MAL, EPO, HOXC8, UGT1A4, TEX19, CPNE7, RUMY1, ASB11, SLC9A4, BPIFB2, IGFL4, COL5A2, TUBA3C, PGA5, LMOD1, ZP1, COL9A3, PTN, GSTA3, WT1, KRT28, SCN7A, C3orf85, PDK4, GKN2, C1QL1, SLC34A1, SLCO1B3-SLCO1B7, SMPX, S100A9, CIDEC, CCN5, GFY, FAM9C, ABCG5, ELOVL3, ADH7, SLCO1A2, CLCA1, IBSP, MUC16, FAP, TBX4, C8G, REP15, ITIH2, KRTAP3-1, PHOX2A, RASGEF1C, MEP1B, DHRS2, HPCAL4, IQGAP3, KRT78, LAMB4, CACNG3, APOA1, GIP, NMBR, CHRNA1, MAB21L3, GRHL3, SLC17A8, PTPRO, IL17C, NOX1, GPR17, RNF222, MSGN1, HIPK4, DOC2A, PLP1, PHGR1, OR2B6, TPRG1, DKK1, INHBA, SLC22A17, CDH20, TMOD1, WSCD2, DPPA2, ZNF735, HTR3B, PAX1, WFIKKN2, OR5T1, AARD, C19orf84, PRKCG, DCLK3, MTUS2, CD177, CFAP47, CMA1, LDB3, OR8D1, PPL, ESRRB, HMGCLL1, SLCO1B3, NXPE4, LEAP2, NTN1, CELSR3, CPB2, IL20RB, ADCYAP1R1, TRIM73, TFF2, GREP1, ACOT12, GABRR1, MEST, AQP3, PGA4, DPP6, C20orf204, SCRT1, TNNI3, TCEAL5, LCE3D, DOCK3, CMTM5, LTF, SORCS3, SULF1, SSX5, LRP8, GJB6, SERPINE1, LCE3E, MMP7, CRABP2, OR8G3, COMP, FEZF1, CDH12, TACR2, LIMS2, NAA11, CYP2D6, ULBP1, GSTM5, NAP1L2, CLPSL2, PGLYRP3, LGALS9C, ZIC2, NR4A3, GADD45B, TMEM270, OTP, KRT15, CEACAM20, NPY2R, SH3BGR, FRRS1L, SLC2A2, TP53AIP1, SERPINB2, CGB5, IL37, CSTL1, FCGR1A, IGL, CBY2, HSPB6, WNT3A, CSTA, CYP1A1, MOGAT2, ANKRD30B, BNC1, SH2D5, ASPG, XRCC2, PYGM, CD79A, PPP1R27, CDH7, SPINK5, DPEP3, HTR4, CYP4F22, CKM, RSPO2, AKR1C8, SPRR1B, DCDC2, OR6Y1, ALPP, MAGEB1, APOA4, SAPCD1, MMP10, LRRN4, MET, ATP4B, ADGRB3, HBB, MAB21L4, SULT2B1, MIOX, VIP, GRIA4, UGT1A1, SRY, COL19A1, PAEP, FRMD5, SLC27A6, LCN12, OR13H1, TCAP, FOXE3, MEIOSIN, IZUMO2, SLC18A3, P2RY14, KRT24, KY, ZNF114, NMRK2, LEFTY1, KRT17, CSRP3, KLHL41, APOBEC1, CCL3L1, DMRTA1, RBM20, PLA2G12B, VCX, CABP7, STON1-GTF2A1L, ATP6V1G2, MS4A10, RUMY4, SLURP1, TMPRSS11A, DEFB132, ACTBL2, RFPL4B, GHR, SMKR1, NPVF, PCK1, TREH, DEFB126, CXCL8, TM6SF2, OR8A1, PRH2, ASZ1, TMPRSS11F, TRPM8, DUSP9, DCAF12L2, STYXL2, OR2B2, ROS1, BPIFB6, FHL1, DPT, FBP2, DENND2C, CCDC166, MMP20, CLEC3A, PRB4, DGKB, MALL, DRGX, IL11, HOXC13, MC2R, CYP24A1, CXCL9, BEST3, CPA4, GFRA1, LGI3, ZG16, TOP2A, FAM9A, TMEM253, STMN2, KRTAP5-4, NTS, CTHRC1, WNT11, HSPA2, KRTAP3-2, CALML3, GYS2, GPRC5A, C7orf33, MFAP2, RFX4, CFHR4, TDRD5, GAL3ST2, MYL9, DMBX1, KRT39, MPO, LPAR3, TBL1Y, CALB1, FLRT1, FOXE1, CLDN9, AKR1B15, PLAC9, ZNF716, LHX1, LIPF, IGFL2, RDH8, CHRM2, C6orf15, HJURP, OTC, SI, ANKRD1, ENPP6, SPEG, CCKBR, APOA2, CORIN, SPINK8, AMPD1, KLK13, FOXD2, UPK3A, GUCA1C, MC4R, MYBPC1, CCNP, FAM133A, MUC12, S100B, KRT6B, NXF3, SLC6A3, ARL4D, SLC5A11, HP, ECT2, CCDC198, LEMD1, CNTNAP3C, PCDHA11, HOXC12, DRD1, MMP11, CSAG1, TAS1R1, PLCD4, H2BW1, BGN, PMEPA1, NKD2, FNDC1, RBM46, P2RX2, ERFE, IL36A, SCARA5, MLN, H2AP, CAPN14, MYH1, MMP3, PNLIPRP3, CYP17A1, OPCML, CRP, BCO1, TMPRSS15, EMX1, CAPN9, SLC5A7, DLX2, ACER1, GPER1, PNCK, C4BPA, IRX1, XAGE2, FOXD3, PAGE2, SPRR5, FOXF2, HS3ST6, FBXO47, TMEM154, SLC45A2, IGFN1, LMX1B, HOXC11, CXCL1, PEBP4, OR5M11, SERTM1, FGF20, ASCL2, MYBPHL, MTFR2, IL38, SLC7A3, IRX4, ONECUT1, ANGPTL7, ESRRG, MAPK15, MAGEA10, SFRP1, SACK1C, IGFBP6, CADM2, CD300LG, ONECUT3, VEGFD, HTRA4, HOXC9, SLC35D3, FNDC5, ZFP42, TLX1, CXCL10, NEUROD6, GSTA5, ASB18, PGGHG, ALOX15, MUC19, GCM1, MT1X, PNMA5, CLIC3, LGR5, TUBB4A, KRT33A, SERPINB3, DCAF8L2

Column: 12967_2025_6908_MOESM3_ESM.xlsx-DEGs_THCA-Unnamed_10
Genes (919): HDC, EVA1A, HRG, VIT, P2RX5, CBARP, GDNF, H2AC25, NKX1-2, SYT5, SRCIN1, TTR, SERPINA7, PMIS2, COL7A1, TP63, NOTO, LGALS13, DKK1, C11orf86, PADI1, CLDN14, WDR38, COL13A1, BAIAP3, NPBWR1, XKR7, C5AR2, FCER2, LKAAEAR1, EMILIN3, SLC5A1, RYR2, CAMK1G, ACSM2A, PSORS1C2, PBX4, TFF2, B3GNT7, PLPP4, GRM5, CFAP47, HOXA13, ELF5, FETUB, ANXA8L1, FAM178B, ACTBL2, APOC3, H1-6, IFNB1, MNX1, ZFP42, KIAA1549L, ASTN1, SYT9, SLC9A4, SLC35D3, GJB3, CCR8, SHISA9, GALE, OR2V1, PCSK9, DPYSL5, LRRN4, DCHS2, ACOT12, RAMP1, CTAG2, ARL14, DRAXIN, MISP, RIN1, OPRK1, CCL1, KRT16, ODAM, HMHB1, DES, ARSH, SLC6A1, GRHL3, SAGE1, SBSN, PLEKHN1, GLRA1, SLITRK4, OCSTAMP, BEAN1, EN1, PPP1R2C, PRTN3, F10, ARSI, RHOV, SULT4A1, WNT11, SIGLEC15, SAA1, GPR142, ACAN, C8A, GSTA5, KCNJ3, CCDC33, INAVA, TRIM46, TNNI3, AQP8, GRIA1, GLRB, PIANP, EPHA5, MYO1A, C6orf118, PRSS57, ZNF883, GPR37, SEMG1, IL31RA, FADS6, TPPP, CATSPER1, APOA2, VAX2, HORMAD1, LY6D, DPYS, PROK1, TOPAZ1, CYP4Z1, PRSS3, SHISA8, CYP2W1, C10orf67, CST1, ASXL3, SLAMF9, UCN2, PLEKHG7, RAET1E, FGF19, GCGR, PLEKHG4B, PCDH11X, C8B, LMX1A, TPSB2, STXBP5L, NTRK1, LCE1C, HEY2, NTMT2, DCX, SPINK2, CD70, CDKN2B, NR0B1, GBX2, WNT7A, CRYBG2, CFAP107, SYN1, STRA6, SLC45A2, MFAP4, RIPPLY1, RNF225, HOXC10, KRTAP2-3, ADRA1B, PDE4C, GRIN1, NECTIN4, ANKRD30B, SERPINA9, CCR9, ADRB3, AKR1E2, IQGAP3, OR5AN1, TMEM92, CC2D2B, SRARP, LGI1, TRPC5OS, NKAIN1, PYDC1, PHYHIP, HTR1D, MARCHF10, C12orf56, C6orf15, WNT8A, TUBB3, LRG1, TFF1, RNASE2, PIK3C2G, IL37, LEMD1, GALNTL6, GABRA1, CDKN2A, KLK11, SACK1E, PLA2G2E, TM4SF4, CELF5, EPHA10, BIRC7, TRIM54, MS4A8, KRT14, RBFOX1, NWD1, PRLHR, FNDC4, VSTM1, CCL26, MYBPHL, NXPH4, MFAP2, MS4A15, APCDD1L, MT3, SLC32A1, SLC7A4, CXCL5, LSMEM2, MYRF, NHLH2, MMP1, HEMGN, CNTN5, TBXT, CLDN9, BCAN, ENTPD8, SYNDIG1L, IFNA1, ULBP1, PTH2R, GDF10, APLN, WNT10A, LRRN4CL, ITPKA, TMEM74B, DRGX, SERPINB3, SAMD11, VGLL1, TINCR, CHGA, SPRR1B, CYP26A1, DDC, CDH22, ASIC2, PAPOLB, IL17RD, RYR1, CORO2A, FSTL4, CFD, KCNA1, TMEM184A, GABRG3, TMEM253, PRAMEF17, NETO1, BLK, PDYN, FRMD7, MS4A2, AZU1, NME8, KCNIP4, OLAH, DIO3, CAMK2N2, MDFI, QRFPR, IGSF10, PCDHA6, KLHL4, ENTPD2, HRK, TMEM40, CACNG8, COL19A1, TMPRSS11E, ELAVL3, HCN2, PRR32, SEC14L3, SCRT2, OR5A2, PLPPR3, RASD2, HTR1E, OR4D10, PSG9, F7, ZP1, RSPO1, KLK13, NPHS1, PRRT4, SERPINB5, CBLN1, GJA3, PDX1, KRT23, INSL3, PLAC1, KCNN1, TMEM278, DMP1, FOXJ1, SFTA2, UGT3A2, ATP2C2, CCNA1, B3GNT8, C1QL1, ZNF560, GSDMA, ALDH1A3, HLA-G, ASPHD1, CLPSL2, IRX5, SLC35F4, FOXA3, MC5R, NIBAN3, GCKR, ADTRP, AICDA, REG3A, RP1, CFAP74, PCDHA2, ST6GALNAC5, SAA2, ALOX15B, TEKT1, NUDT11, HOXC8, DHDH, GJB4, KREMEN2, HORMAD2, SOST, AQP6, GRB7, RPH3A, ADGRF4, CD19, NPW, REG1B, TNFRSF13C, FOXA2, SFN, UNC5CL, ADAMTS18, CGA, TEX101, FCRL1, AOX1, RHCG, PPP1R1B, RIPPLY3, MARCHF11, FBLL1, MEGF11, LGR5, RDH5, KLK2, ASPNAT, CLCA1, GRM4, SLC12A5, DCLK3, MRO, VSTM2L, NLRP4, HPSE2, NPTX2, CFAP77, CCL7, ERN2, PRND, CHST6, OBP2B, CNGB1, HBA2, PSG3, CCDC197, PCDH20, AOC1, NKAIN4, LY6G6C, TEX48, CPPED1, SNTN, STAC2, PLA2G12B, KLHL34, MROH6, HOXA10, FABP6, HES6, ART5, SPMIP7, SDK1, SERPINA5, PRB3, KIAA0319, PGLYRP4, KPNA7, DPP10, TAS1R1, AGRP, C2orf80, C2CD4A, URAD, GGT6, CXCR5, SLC28A3, PSG4, DUSP9, G0S2, RTP3, OIT3, MYOC, SOHLH1, SYT8, BBC3, HS3ST4, SPATA18, CRH, RTBDN, XKR5, CREG2, H1-5, CPNE4, KRT13, SEZ6L2, COL2A1, KRT27, TGM5, TMEM130, HOXA11, RELN, NYAP2, CECR2, SLC18A3, CTRC, DACH2, LHX1, ARSL, SDR16C5, CACNG4, KLK6, FIBCD1, CPA4, AWAT2, PSG6, ACP7, SLC25A48, ACSM2B, APOH, TNFRSF10C, B3GNT6, SDR9C7, ALDH3B2, PGA3, SLC18A2, ATP2B3, ESPN, SKOR2, NKAIN3, NOTUM, CEACAM8, ZNF723, MYOM3, CALHM4, H2BC26, UPK3A, CRP, TRHR, SLC17A7, GGTLC3, SERPINB7, OCA2, XKRX, MCEMP1, SCARA5, SPINK1, ST8SIA3, CALB2, LCN10, MPPED1, FUT3, XDH, FGF20, BNC1, TBX22, PROKR2, PDLIM4, CDH13, TNP1, SLC6A2, C1QTNF12, TMEM213, MYH15, IGFL4, LBX1, TAGLN3, NLRP10, SIM2, RAB44, DAW1, MROH5, GPC3, OR1F1, STAC, SLC1A7, HCN4, TMEM229A, FGF21, AMTN, LRRC52, ADIPOQ, GPRIN1, ALOX12B, PLCD3, TTLL6, ANXA8, MRGPRX2, SNTG1, CHAT, CD207, C4orf17, EXOC3L4, MASP1, DIPK1C, SSX2, ATOH7, IGFBP1, ATP6V0A4, RETN, LHX2, PHOX2B, ACTN3, TAC1, CIMAP1C, ARHGDIG, DOK7, MS4A6E, DISP3, MUC7, KCNG4, DLX6, NEUROG2, CDH4, FFAR1, RNF183, DDX25, SLC6A3, ZPLD1, MYBPH, PSG7, PNPLA5, ICAM5, SPATA12, CNFN, AQP5, OTC, KRT31, PDE6A, FCN2, KRT79, SPATA9, KISS1R, SLC22A16, LRCOL1, RADIL, YPEL4, OPN5, PRPH, PNLIP, UPK2, PSG1, HIGD1B, DSG3, GIPR, EPHB3, KLHL1, ZSCAN4, CCDC175, ERVV-2, LCN6, EPGN, PLA2G10, TM6SF2, ADAMTS14, EFNA2, MYF5, GALNT13, SPOCD1, PLPPR1, UTS2R, CST5, CTXN3, PKP2, JPH3, FAM163A, CA7, TMT1B, OR5A1, TMEM132D, MTMR11, APOB, KRTAP5-10, DBX2, OR9A4, CSF3, TMEM171, SOX10, TGM4, HS3ST6, RHAG, MUC5B, MAPK4, CCR3, EIF4E1B, LYVE1, CD164L2, B3GNT3, LAD1, VRTN, KRT80, DMBT1, KCNN4, IL17REL, MAGEC3, MUC19, KRT75, C5orf46, SMCO2, MUC22, C8orf88, SMIM22, KISS1, IER5L, TTPA, EPHX3, GABRA6, IGFL3, EPHB1, TCEAL5, IRS4, MATN3, INHBE, ELFN2, TEDDM1, FAM180B, NOL4, HBA1, C11orf52, COX6B2, HES2, GABRD, SCG3, STMND1, TPSD1, GOLT1A, DRD2, SPINK6, ZIC1, SLC22A8, CIDEA, IBSP, IL17C, GALR2, KLK8, LIPK, RTP5, SERPINA2, OR7A5, SPATS1, TAFA5, SH2D6, SOX21, ITPRID1, KCNK2, SPAG11B, CELF4, ALDH3B1, ULBP2, C19orf84, HNF1B, CYP26C1, RNF223, OR8G5, CAPN11, RSPO2, CCL11, SSTR3, COL23A1, NPSR1, TMEM59L, CDX2, SPIB, CFI, PODN, DRC1, SPTBN2, MC4R, GPM6A, RASGRF1, LGALS14, MLN, MAMLD1, TRPC7, RNASE10, TMEM174, MMP3, BRINP2, FOXA1, AHSG, ALOX5, PTGER1, MMP11, CITED1, ZNF804B, GRIA2, CXCL6, IL36G, SLC22A31, FRMPD4, CALHM1, SP8, SLC5A12, CCL13, KRT15, REN, MAP7D2, KNG1, OSR1, GLT1D1, TRIM63, SULT2A1, WFDC10B, SPATA46, OR6N1, SYT10, KCP, CDH8, SPOCK3, TMEM236, WT1, SCN1B, UBE2QL1, ABCA12, BNIP5, SPRR2D, DPT, CDH15, CDA, IL36A, PSG5, KRT6C, CCL17, SEMG2, TMPRSS6, NR2E1, CHRDL2, AADAC, STAB2, CYP2S1, RNASE3, MSLN, HOXD1, MMRN1, NT5C1A, GSTM5, SLC39A12, DMBX1, SALL3, RFX8, SOX11, HCAR2, LHFPL3, FER1L6, MLNR, RTL4, PAX5, PI16, UNC5A, PCYT1B, FCAMR, FRMD5, MPPED2, RIMS2, SEC14L6, S100A7, PRMT8, OPRPN, CLRN3, FAXC, LZTS1, TYRO3, CSF2, IL36RN, CPA1, VSTM2A, SPINK14, FREM3, FGF10, ALPP, PSD2, PGPEP1L, PRR36, DGAT2L6, KLC3, GREP1, ADRA2C, EGFL6, PDCL2, GAS2L2, ST8SIA2, ACKR5, TGFBR3L, APCS, SLC5A2, TMEM179, MAB21L4, ADGRV1, GPR150, HTR3C, MMP8, BRSK2, ARX, ZP2, ABTB2, ERP27, DCDC2C, KRT25, RSPO4, ABCC12, LHX5, FOLH1, PCSK1N, SPRR3, GLP1R, IL22RA2, IVL, IGFL1, CTXN1, CRLF2, MYEOV, F2RL2, GLI1, PROC, KLK7, PCDHA7, SERPINB2, HOXC9, ERVV-1, MGAT3, EEF1A2, SRD5A2, PCDHAC2, SLC22A24, MSMB, GABRA3, CNGA3, KLK12, SHH, SMIM24, PHACTR3, PCDHGC5, GRIA3, MARCHF4, PRELID3A, MS4A12, H2AL3, SPACDR, PDE1C, MKRN2OS, ARC, PCOLCE2, BRINP1, VPREB3, OR7C1, RAET1G, PI3, CDSN, C9orf50, TNFSF15, PITX3, PLEKHS1, ADORA1, STAP1, CDHR3, OR4D6, CWH43, CBLL2, CPA3, HRH1, PNMT, FOXI2, PLPPR5
